Paper: PMC11273763
Gene lists read by software from the paper's tables and supplementary files (Rummagene). Names were converted to human gene symbols, whatever the organism studied; row order is not kept.

Column: antioxidants-13-00840.nxml-Table_1-Gene
Genes (8): CYP11A1, CYP17A1, CYP19A1, HAS2, MAP1LC3A, PTGS2, PTX3, TNFAIP6
